Paper: PMC4438957
Source: Rummagene, which extracts columns of genes from supplementary tables. Genes are given as human symbols even where the study used another organism, and not in the table's order.

Column: mmr-12-01-1030.pdf-2-Gene
Genes (26): JUN WNK1 ERV3-1 CARD6 FBXW10B GLIPR1 PTPN20 TDO2 PTCHD4 HBEGF FOS MAP2 ANKRD36B NAP1L2 PYROXD1 LRRFIP1 PAPPA2 FBXW10 EID3 ZNF175 EGR1 AOC3 ZBTB41 NR4A3 TYW1B CD209

Column: mmr-12-01-1030.pdf-3-Gene
Genes (29): ATG12 RASA4 CCND2 GCNA LRRFIP1 LRRC37B ADSS1 ANKEF1 ZNF558 ANKRD36 ABCB1 CCDC88C GADD45A SRXN1 LAMB4 TTLL3 DNAH14 ANKRD36B PPP1R10 F2RL2 SLC25A30 ISCA1 SLC10A5 LEAP2 GABPB2 PLEKHM1 C4orf33 GTF2H4 FMN1

Column: mmr-12-01-1030.pdf-4-Gene
Genes (38): FAM53C BPGM HOMER1 HMOX1 ZNF350 ZNF778 CLIP4 MAPK8 DDIT3 ETV3 TLE1 C21orf91 CHKA POLN CFAP70 RNF103 SMIM19 RPL27A SPATA31G1 ZNF461 FDXACB1 EEF1D SPC25 ZNF587 ZNF737 MXD1 NABP1 KIF4A KRCC1 ZNF600 BMPR1B ACVR2A PLAGL2 TXNL4B NDC80 CDKL3 CHMP4C MOSPD1

Column: mmr-12-01-1030.pdf-5-Gene
Genes (40): SMG8 OFD1 SLC35B3 NIBAN1 PLA2G10 GRB10 SLC71A2 ANKRD29 DNAH14 AOC2 SESN1 ZKSCAN3 ARRDC4 HES1 IKZF5 C1S CKAP2 ZNF670 ACYP2 ZNF155 OTUD7A GPR75 WEE1 CDADC1 CSNK1D TIGAR COX19 ANKRD36 SLC1A3 KIF4B GCLM AKAP5 LYRM9 CYP2E1 TSPAN12 FAM13B CAPRIN2 SNAI1 NSUN3 TERF1

Column: mmr-12-01-1030.pdf-6-Gene
Genes (8): CCDC85C ZBED8L EIF4E TMEM154 SIAE TRIM41 RBBP6 BCAT1

Column: mmr-12-01-1030.pdf-8-Gene
Genes (39): TAL1 S100A4 SLC7A2 ARL4D VIT KRT31 SMARCA1 H4C2 TMEM223 TUBG2 H1-5 CSRNP3 PAQR5 ACSF2 DHRS1 ARSA ACOT1 H2AC18 C22orf39 TET1 H2BC12 SAT1 HBZ PLAU H3C4 LYPLA2 DKK1 LCN8 CRISPLD1 CXCL1 OLFML2A TUBA1A H2AC13 GSTT4 ACSS3 CD177 ADGRG6 GAGE1 LRRFIP1

Column: mmr-12-01-1030.pdf-9-Gene
Genes (37): CDC42EP3 SH2D3A CDH19 H1-3 VWA5A EPOR THSD7A CXXC5 FSTL4 LPCAT4 H3C13 RPP25L H4C3 CD24 EMP3 CA2 CALML6 DLL4 LYPD1 PLG ACOT2 NES PHLDB2 LRFN2 TGFB2 RRAS H2AC20 CD9 DEFB109B EEF2K RFX2 EPHA5 UNK PCYT2 ASIC1 DOCK11 H2AC15

Column: mmr-12-01-1030.pdf-10-Gene
Genes (30): KCNN4 FADS2 FOLH1 MRGPRX3 PLCD4 HBG2 EMP1 DDX54 TMEM129 PSPN CDH10 GUCY1A2 CCDC82 GRAPL LCE3A PAG1 FBXO5 SLC33A2 IGFLR1 MACC1 CALHM2 STAT2 SCD SLC39A10 TMEM100 DUSP6 TNS2 CCN1 RGS2 HBG1
